Paper: PMC10580564
Source: Rummagene, which extracts columns of genes from supplementary tables. Genes are given as human symbols even where the study used another organism, and not in the table's order.

Column: 12985_2023_Article_2207.nxml--Gene
Caption: The unique downregulating effect of G9P[**1**]  Modulation of expression of genes associated with SA metabolism in PIEs infected with RVC, G9P[13] and G5P[7]Fold changeBiosynthesis/activation/transportGNENANSNANPNAGKCMASSLC35A1Catabolism/degradationNEU3NEU1SLC17A5SIAENPLCTSARENBP
Genes (13): CMAS, NEU3, SIAE, CTSA, RENBP, NANP, SLC35A1, NANS, GNE, SLC17A5, NPL, NEU1, NAGK
